Paper: PMC9191232
Source: Rummagene, which extracts columns of genes from supplementary tables. Genes are given as human symbols even where the study used another organism, and not in the table's order.

Column: v1.xml-Table_1-Gene_variant
Genes (15): LMNA ZFHX3 NUP155 PITX2 KCNJ2 SCN5A NPPA SYNE2 DES GATA4 GREM2 JPH2 ABCC9 HCN4 TTN
